Paper: PMC9627733
Source: Rummagene, which extracts columns of genes from supplementary tables. Genes are given as human symbols even where the study used another organism, and not in the table's order.

Column: deac208_supplementary_table_sii.xlsx-Blad1-Unnamed_3
Caption: = 162 who opted for PGT with 123 different genetic indications (Table I and **Supplementary Table SII**)  Click here for additional data file
Genes (124): ABCD1 ACER3 ACTG2 APC APTX AR ASPM ATP7A ATP8A2 ATXN3 BBS5 BLM BMP4 BRCA1 BRCA2 BSCL2 BSND C12orf57 CANT1 CARD14 CD40LG CDH23 CEP290 CFTR CHM CLPB COL1A1 COL2A1 CTNNA1 CYP27A1 DICER1 DLG3 DMD DMPK DNAI1 DSP DTYMK DYNC2H1 ELANE ELP2 ENG EPG5 ERF ETFDH EYA1 F8 F9 FBN1 FBXW4 FDFT1 FLNA GATA6 GBE1 GJB2 HBB HGSNAT HNF1B HTT IDUA IGHMBP2 IKBKG JAG1 KRIT1 KRT10 L1CAM LZTR1 MBOAT7 MEFV MEN1 MLH1 MSH6 MYCN MYH7 MYL2 NEK9 NF1 NGLY1 NPHS2 OBSL1 PALB2 PAX3 PAX6 PEX1 PEX6 PIGN PKD1 PKD2 PKHD1 PMM2 PMP22 POLG POMT2 PTPN11 RBM20 RBM8A REEP1 RMND1 RTEL1 RYR2 SALL1 SCN9A SDHD SGSH SIL1 SLC25A20 SLC26A2 SLC2A10 SLC33A1 SLC52A2 SMAD3 SMN1 SOD1 TBX4 TCF4 TCOF1 TGM1 TNNT2 TP53 TP63 TSC2 TSEN34 TSEN54 TTR TWIST1
